Gene lists read by software from the paper's tables and supplementary files (Rummagene). Names were converted to human gene symbols, whatever the organism studied; row order is not kept.

Genes (5): KMO ACMSD IDO1 KYNU QPRT
Column: ijtr-6-2013-007.nxml--Primary_antibodies; ijtr-6-2013-007.pdf-2-Kp_enzymes
Caption: were used for the KP enzymes were compared between the human and macaque rhesus (**Table 2**)  Comparison of homology for various KP enzymes between rhesus macaque and humanIDO-1TDO-2KAT-2KYNUKMO3-HAOQPRTACMSDGAPDH

Genes (6): IDO1 KMO GAPDH ACMSD KYNU QPRT
Column: ijtr-6-2013-007.nxml--KP_enzymes

Paper: PMC3662399
